Paper: PMC12280343
Gene lists read by software from the paper's tables and supplementary files (Rummagene). Names were converted to human gene symbols, whatever the organism studied; row order is not kept.

Column: mmc1.pdf-0-Product
Genes (14): IL6, CCL22, CXCL10, CCL3, TBP, CXCL9, CCL5, CYP7A1, CXCL8, CCL4, SLC2A1, CCL2, SCD, CXCL1
